Paper: PMC2556333
Source: Rummagene, which extracts columns of genes from supplementary tables. Genes are given as human symbols even where the study used another organism, and not in the table's order.

Column: 1748-717X-3-26.nxml--Glutamate_GABA
Caption: damage. The various categories include markers of endothelial damage, excitotoxicity, inflammation and angiogenesis (Table **7**)  Biomarkers of CNS injuryGABAProtein S100BNSEMMP-9MMP-13TNF-alphaIl-1ICAM-1VCAM-1MMP2MMP9VEGF
Genes (7): ENO2 ICAM1 MMP13 MMP2 MMP9 TNF VEGFA
